Paper: PMC8873459
Source: Rummagene, which extracts columns of genes from supplementary tables. Genes are given as human symbols even where the study used another organism, and not in the table's order.

Column: 41467_2022_28678_MOESM6_ESM.xlsx-Supplementary_Data_3-Unnamed_3
Caption: numbers of putative integration sites ranging from 1 to 15 per patient (Supplementary Data **3**)  Supplementary Data 3
Genes (16): GPX3, TRIP13, ZFHX3, NLK, TEX14, PIK3C2G, CAMK1D, ROCK2, NUP210, SULF1, STK38, UTP18, RERE, PCDHGA11, KIF1B, APAF1
